Source: Rummagene, which extracts columns of genes from supplementary tables. Genes are given as human symbols even where the study used another organism, and not in the table's order.

Genes (7): ATP5PF F2 F3 F5 F7 F8 F9
Column: polymers-14-01310.nxml--Unnamed_0; polymers-14-01310.nxml--Characteristics; polymers-14-01310.nxml--F_Code
Caption: **Table 4**  Regression parameters of various formulations after fitting the drug release data to various release kinetic modelsK ± SDF1F2F3F4F5F6F7F8F9

Paper: PMC9002860
